Gene lists read by software from the paper's tables and supplementary files (Rummagene). Names were converted to human gene symbols, whatever the organism studied; row order is not kept.

Genes (22): LCMT1, TATDN2, ACSM3, MYB, FGGY, CFH, RPL13, RPL27A, ARID5B, UBXN1, SMAD3, CCNG1, GPA33, EIF3M, PTPN12, SLC2A11, PEX16, CEACAM1, CD38, CAPRIN1, CD69, RPS14
Column: 13062_2025_701_MOESM18_ESM.xlsx-Bendamustine-Gene_Name

Genes (90): TVP23C, ERICH1, CELF2, UBE2V2, LACTB2, PLEKHA7, PIP4P2, NETO2, EPHX2, KCTD9, FADS3, LCMT2, FBXO25, KLF8, DCAF6, ZBTB4, GARRE1, TMEM25, RUNX2, CYRIB, UBE2W, PPP1R14B, ZP3, LYPLA1, DPY19L4, RFC4, PPP3CC, CCDC120, NSG1, MORC3, FRY, KCNC4, ANTXR2, MCPH1, KTI12, ROBO3, MMD, TIRAP, THAP5, NLGN2, NUDT18, MRPL53, IFT54, TCP11L1, CCDC71L, DNAI4, AACS, CAMK1D, CCDC91, RNF13, SP140, TNKS, GLI1, LRATD2, SLC2A9, SLC39A10, RPL39L, RNF139, CCDC50, CRLF3, YRDC, EVI2A, ARL5A, NR2F6, FAM24B, NOG, ADAMTS4, POLR2K, SLC35B2, CCAR2, CD3E, SORBS3, CTDNEP1, HOMER1, PCM1, SRP68, COX6C, XPO7, RHOT1, LRIG1, TSPAN13, IRS1, TMEM80, SPOCK2, BTBD3, ZBED3, MSRA, ARL6IP6, SAMHD1, IMPG2
Column: 13062_2025_701_MOESM18_ESM.xlsx-Cladribine-Gene_Name

Genes (96): SPON1, SIAE, ERRFI1, SIK2, ITM2A, SMC4, MFAP3L, PARD6B, CD9, COIL, EDA, FKBP5, IRS1, MFHAS1, ROBO3, HLA-DQB1, RNF157, TMEM120A, MORC3, NOXA1, CLCF1, FOXRED1, FBXL16, DST, GALNT6, FRY, HLA-DQA1, DDX10, MATK, CAMK1D, NEO1, NSG1, HES6, RUNX2, NIBAN3, PLD4, CD3E, UBE2E2, CCDC78, RHEBL1, FGF9, SAP30, SUPT3H, SWAP70, IER5L, CCDC191, POLH, PDLIM2, ANKRD13B, ZNF597, SMAP2, SERINC1, GOLGA8N, TSPYL1, KRI1, HAGHL, HDGFL3, MAGI3, HLA-DRB1, NIPAL2, GPR137B, CCDC71L, GNG7, HDLBP, CCDC15, PLEKHA7, DLL1, HMGB2, STXBP1, ALDOC, NLGN2, SRPRA, ANTKMT, TSPAN6, TNFRSF13C, UTP3, TADA1, ZNF92, CA6, MSANTD3, APBA2, METRN, SASH1, FAM43A, ACTMAP, STON1, ATP7B, WNT10A, MIS18BP1, CCDC50, CEP164, TIRAP, KLF8, GMDS, MGAT5, PLXNA4
Column: 13062_2025_701_MOESM18_ESM.xlsx-Fludarabine-Gene_Name

Genes (101): MGAT5, PDLIM2, RUNX2, SAMHD1, ZBTB4, COX6C, RFC4, CCNG1, GLI1, RNF13, YRDC, ZBED3, COIL, CD3E, SPOCK2, RPL39L, FGF9, UBXN1, CEP164, MATK, CAMK1D, DCAF6, HMGB2, FBXO25, ZNF597, KRI1, TSPAN6, LRATD2, ATP7B, HLA-DRB1, IRS1, XPO7, CCAR2, LYPLA1, POLR2K, NSG1, TMEM25, SP140, PPP1R14B, MCPH1, HES6, EVI2A, GNG7, ACSM3, DDX10, RPL27A, PPP3CC, GALNT6, SLC39A10, ALDOC, TSPAN13, NOG, HLA-DQB1, ROBO3, SPON1, CEACAM1, ITM2A, EPHX2, METRN, MAGI3, MFHAS1, CCDC50, KLF8, WNT10A, SASH1, CYRIB, CELF2, PCM1, TNFRSF13C, RHOT1, MYB, TNKS, EIF3M, GPA33, HDLBP, MFAP3L, NEO1, CAPRIN1, CD9, SMAD3, POLH, CLCF1, RNF139, MSRA, GMDS, PARD6B, UBE2V2, SORBS3, SMC4, SWAP70, CD38, SLC35B2, NETO2, LRIG1, NR2F6, CTDNEP1, UBE2E2, ARID5B, SIK2, PTPN12, DLL1
Column: 13062_2025_701_MOESM18_ESM.xlsx-All_cancer_related_genes-Gene_Name

Genes (14): PLEKHA7, FRY, NSG1, KLF8, TIRAP, CCDC71L, CD3E, NLGN2, IRS1, ROBO3, RUNX2, MORC3, CAMK1D, CCDC50
Column: 13062_2025_701_MOESM18_ESM.xlsx-Overlapping_Genes-Gene_Name

Paper: PMC12557856
